Gene lists read by software from the paper's tables and supplementary files (Rummagene). Names were converted to human gene symbols, whatever the organism studied; row order is not kept.

Genes (10): ADGRG1, CD247, FCGR3A, FGR, KLRF1, PLEK, PRF1, PRSS23, S1PR5, TTC38
Column: 42003_2023_4975_MOESM2_ESM.pdf-3-Unnamed_5
Caption: Overall, we identified **1**  Supplementary Information

Genes (12): CST7, CTSW, GNLY, GZMA, GZMB, GZMH, IFNG, KLRB1, KLRD1, KLRK1, NKG7, PRF1
Column: 42003_2023_4975_MOESM2_ESM.pdf-5-Unnamed_0
Caption: Overall, we identified **1**  Supplementary Information

Genes (13): CCL2, CCL3, CCL4, CD8A, CXCL10, CXCL9, GZMK, HLA-DMA, HLA-DMB, HLA-DOA, HLA-DOB, ICOS, IRF1
Column: 42003_2023_4975_MOESM2_ESM.pdf-5-Unnamed_1
Caption: Overall, we identified **1**  Supplementary Information

Genes (13): CD4, CD8A, CTLA4, CXCL10, CXCL9, EOMES, FOXP3, GZMA, GZMB, ICOS, IFNG, PRF1, TNF
Column: 42003_2023_4975_MOESM2_ESM.pdf-5-Unnamed_2
Caption: Overall, we identified **1**  Supplementary Information

Genes (13): ADRA1D, CCKBR, CD3E, CD86, CDK2, CIAO1, CSF1, CSF3, CTF1, CXCL5, DDX11, DHPS, EDN1
Column: 42003_2023_4975_MOESM2_ESM.pdf-5-Unnamed_3
Caption: Overall, we identified **1**  Supplementary Information

Genes (13): ATP1A2, CLN8, GRM1, ITGB1, KCNJ10, NTSR1, PSEN1, SLC1A1, SLC1A2, SLC1A3, SLC1A6, SLC1A7, SLC3A1
Column: 42003_2023_4975_MOESM2_ESM.pdf-5-glutamate
Caption: Overall, we identified **1**  Supplementary Information

Genes (6): ADSS1, ASS1, DDO, GOT1, GOT1L1, GOT2
Column: 42003_2023_4975_MOESM2_ESM.pdf-5-glutamate_aspartate
Caption: Overall, we identified **1**  Supplementary Information

Genes (5): ASNS, ASNSD1, ASRGL1, ATF4, NIT2
Column: 42003_2023_4975_MOESM2_ESM.pdf-5-asparagine
Caption: Overall, we identified **1**  Supplementary Information

Paper: PMC10328948
